Source: Rummagene, which extracts columns of genes from supplementary tables. Genes are given as human symbols even where the study used another organism, and not in the table's order.

Genes (8): BCL2 DLL3 IGFBP5 NFIB RET SOX2 SYP TTF1
Column: 10020_2025_1267_MOESM1_ESM.pdf-2-Gene

Genes (6): ANTXR1 AURKA HES6 INSM1 NCAM1 NFIB
Column: 10020_2025_1267_MOESM1_ESM.pdf-3-Gene

Genes (5): AVIL CDH1 MYC POU2F3 SOX9
Column: 10020_2025_1267_MOESM1_ESM.pdf-4-Unnamed_0

Paper: PMC12153148
